Paper: PMC3649756
Gene lists read by software from the paper's tables and supplementary files (Rummagene). Names were converted to human gene symbols, whatever the organism studied; row order is not kept.

Column: MI2013-459520.nxml--Regulatory_protein
Caption: and internalisation are affected. The regulatory proteins discussed in this review are summarised in **Table 1**  GPCR signalling regulatory proteins in atherosclerosisβ-arrestin 2GRK2GRK5RGS1RGS2RGS5
Genes (5): RGS5, GRK5, RGS1, RGS2, GRK2
